Source: Rummagene, which extracts columns of genes from supplementary tables. Genes are given as human symbols even where the study used another organism, and not in the table's order.

Genes (13): ALDOA ALDOC ENO1 GAPDH GPI HK2 HK3 LDHA LDHB PFKM PGAM2 PGK1 PKM
Column: EMMM-11-e10835-s004.xls-GSE16476_glycolytic_genes-Death
Caption: Source Data for Figure 1  Click here for additional data file

Genes (12): ALDOA ALDOC ENO1 ENO2 GAPDH GPI HK2 LDHA LDHB PFKM PGK1 PKM
Column: EMMM-11-e10835-s004.xls-GSE16476_glycolytic_genes-Stage_2_vs_4
Caption: Source Data for Figure 1  Click here for additional data file

Genes (12): ALDOA ALDOB ENO1 ENO3 GAPDH GPI HK1 HK2 HK3 LDHA PGK1 PKM
Column: EMMM-11-e10835-s004.xls-GSE16476_glycolytic_genes-Stage_4s_vs_4
Caption: Source Data for Figure 1  Click here for additional data file

Genes (11): ALDOA ALDOC ENO1 GAPDH GPI HK2 HK3 LDHA PGAM2 PGK1 PKM
Column: EMMM-11-e10835-s004.xls-GSE16476_glycolytic_genes-Progression
Caption: Source Data for Figure 1  Click here for additional data file

Genes (8): ALDOA ENO1 GAPDH GPI HK2 LDHA PGK1 PKM
Column: EMMM-11-e10835-s004.xls-GSE16476_glycolytic_genes-Over-lap
Caption: Source Data for Figure 1  Click here for additional data file

Genes (215): AGXT AHR AIRE APEH ASCL1 BABAM2 BACH2 BARX1 BCL6 BPTF CARF CDX1 CDX2 CEBPB CEBPG CREB3L2 CRX CTCF CUX1 CUX2 DDIT3 DEAF1 DLX1 DLX2 DLX3 DMBX1 E2F1 E2F2 E2F3 E2F4 E2F6 E2F7 EGR1 EGR2 ELF5 EN1 EOMES ETS1 ETV1 ETV4 EVX2 FOXA2 FOXD1 FOXH1 FOXI1 FOXL1 FOXO1 FOXP2 GABPA GATA1 GATA2 GATA5 GCM1 GFI1 GFI1B GLI3 GLIS1 GMEB2 GRHL1 GRHL2 GSX1 GSX2 GTF3A GTF3C1 GZF1 HAS1 HBP1 HDGF HES1 HESX1 HHEX HIC1 HIF1A HINFP HLF HLTF HMX2 HMX3 HNF1A HNF1B HOMEZ HOXB4 HOXC13 HOXC4 HOXC6 HOXC9 HOXD10 HOXD8 HSF1 HSF2 IKZF1 IKZF5 INSM1 IRF2 IRF4 ISL2 ISX JARID2 JUN JUNB KLF10 KLF13 KLF3 KLF4 KLF6 KLF7 LEF1 LHX1 LHX3 LHX4 LHX8 LMX1A LMX1B MAFA MAFF MAZ MECOM MEIS1 MGA MNX1 MSX2 MTF1 MYT1 MYT1L MZF1 NEUROD1 NF1 NFAT5 NFATC1 NFE2 NME1 NOBOX NR6A1 NRF1 NRL ONECUT1 ONECUT2 OTP OVOL1 PATZ1 PAX2 PAX5 PAX6 PAX7 PAX8 PBX3 PEG3 PIAS2 PLAGL1 POU3F2 POU3F4 POU6F1 POU6F2 PPARG PRDM14 PRDM16 PREB PROP1 PURA RAX RBPJ REST RFX1 RFX2 RFX3 RFX5 RREB1 RUNX3 SALL1 SATB1 SCRT2 SIX2 SIX3 SIX6 SMAD3 SOX1 SOX10 SOX21 SOX4 SOX5 SOX7 SOX8 SOX9 SP1 SP4 SPI1 SRF STAT3 TBX20 TCF3 THAP1 THRA TLX2 TP53 VSX1 XBP1 YY2 ZBED1 ZBED4 ZBTB14 ZBTB16 ZBTB6 ZBTB7A ZEB1 ZFHX3 ZFP57 ZFX ZIC3 ZNF143 ZNF239 ZNF300 ZNF35 ZNF350 ZNF354C ZNF384
Column: EMMM-11-e10835-s004.xls-Genomatrix_TF-ALDOA_TF
Caption: Source Data for Figure 1  Click here for additional data file

Genes (244): AIRE ARID5B ASCL1 ATF6 BABAM2 BACH2 BARX2 BCL6 BNC1 CCDC6 CDX2 CEBPA CEBPB CEBPE CREB3L2 CSRNP1 CTCF CTCFL CUX1 DDIT3 DEAF1 DLX1 DLX4 DMP1 DMRT1 DMRT3 DMRTA1 E2F2 E2F3 E2F4 E2F6 E2F7 EBF1 EGR1 EGR2 EGR3 EGR4 ELF1 ELK1 EN1 EOMES ERG ESRRA ESRRG ETV4 FOXA1 FOXA2 FOXH1 FOXN1 GATA1 GATA3 GATA4 GCM1 GFI1 GFI1B GLI1 GLIS3 GMEB2 GRHL1 GRHL2 GRHL3 GSX1 GSX2 GTF3A HAS1 HBP1 HES1 HHEX HIF1A HIVEP1 HLTF HMGA1 HMX2 HMX3 HNF1A HNF1B HNF4A HOMEZ HOXA10 HOXA13 HOXA3 HOXA4 HOXB4 HOXB7 HOXB8 HOXC10 HOXC13 HOXC4 HOXC8 HOXC9 HOXD13 HOXD8 HSF1 HSF2 IKZF5 INSM1 IRF1 IRF3 IRF4 IRF7 IRF8 ISL2 JUN KLF15 KLF4 KLF6 KLF7 LBX2 LEF1 LHX1 LHX3 LMX1B MAFA MAFF MAZ MECOM MEIS1 MGA MNT MSX1 MTF1 MYOD1 MYT1 MYT1L MZF1 NANOG NEUROD1 NFAT5 NFATC1 NFE2 NFE2L2 NFIL3 NME1 NPRL3 NR5A2 NR6A1 NRF1 ONECUT1 OSR1 OTX2 OVOL1 PATZ1 PAX1 PAX3 PAX4 PAX5 PAX6 PAX7 PAX8 PAX9 PDX1 PEG3 PHOX2B PIAS2 PITX2 PLAG1 PLAGL1 POU3F2 POU3F4 POU6F1 PPARG PRDM1 PRDM14 PRDM16 PRDM4 PROP1 RARA RARG RAX RBPJ REST RFX1 RFX2 RFX3 RFX4 RFX5 RORA RUNX1 RUNX2 RUNX3 SATB1 SIX1 SIX2 SMAD3 SMAD4 SOAT1 SOX1 SOX15 SOX21 SOX3 SOX5 SOX6 SOX7 SOX9 SP1 SP2 SP4 SPI1 SPIB SRF SRY STAT1 STAT6 TBX15 TBX20 TBX21 TCF12 TCF15 TCF21 TCF7L1 TEF THRA THRB TP53 TP63 TWIST1 VAX2 WT1 XBP1 YY1 YY2 ZBED4 ZBTB14 ZBTB16 ZBTB3 ZBTB7A ZEB1 ZFHX3 ZFP57 ZIC2 ZIC3 ZKSCAN3 ZNF202 ZNF219 ZNF232 ZNF239 ZNF263 ZNF282 ZNF300 ZNF35 ZNF350 ZNF384 ZNF410 ZSCAN16
Column: EMMM-11-e10835-s004.xls-Genomatrix_TF-ENO1_TF
Caption: Source Data for Figure 1  Click here for additional data file

Genes (209): ASCL1 ATF6 BACH2 BARX2 BATF3 BCL6 BHLHE40 BNC1 CARF CDX1 CEBPB CEBPE CREB1 CRX CTCF CUX1 DBP DEAF1 DLX1 DLX2 DMRT1 E2F1 E2F6 E2F7 EBF1 EGR1 EGR2 EGR4 ELF1 ELF2 ESR2 ESRRA ETV1 FOSL1 GABPB1 GATA1 GATA4 GC GCM1 GLI1 GLI3 GLIS1 GMEB2 GRHL1 GRHL2 GSX1 GSX2 GTF3C1 GZF1 HAS1 HBP1 HELT HES1 HESX1 HIC1 HIF1A HLF HLTF HMX3 HNF1A HNF4A HNF4G HOXA3 HOXB8 HOXB9 HOXC9 HSF1 HSF2 INSM1 IRF4 ISL1 JUN JUNB KCNIP3 KLF10 KLF12 KLF15 KLF2 KLF3 KLF4 KLF6 KLF7 LEF1 LHX6 LRRFIP1 MAFA MAX MAZ MECOM MEIS1 MGA MSX2 MTF1 MYBL2 MYCN MYF5 MYT1 MYT1L MZF1 NACA NF1 NFAT5 NFE2 NFE2L1 NME1 NPRL3 NR2F6 NR5A2 NRF1 NRL OVOL1 PATZ1 PAX4 PAX5 PAX6 PAX9 PBX3 PDX1 PEG3 PIAS2 PLAG1 PLAGL1 POU3F2 POU6F1 PPARA PPARG PRDM1 PRDM14 PRDM4 PREB PROX1 PURA RBPJ REST RFX2 RFX3 RFX4 RFX5 RFX7 RORA RREB1 RUNX2 RUNX3 SALL2 SCRT2 SF1 SIX1 SIX2 SIX4 SMAD3 SMAD4 SOAT1 SOX1 SOX2 SOX21 SOX3 SOX30 SOX7 SOX9 SP1 SP2 SP4 SPDEF SPI1 SPIB SPZ1 SRF STAT1 STAT3 STAT5A STAT5B TBX15 TCF12 TEAD4 THAP1 THRB TP53 TP63 WT1 YBX1 YY1 ZBED1 ZBED4 ZBTB3 ZBTB6 ZBTB7A ZBTB7B ZEB1 ZFX ZIC2 ZIC3 ZKSCAN3 ZNF143 ZNF202 ZNF217 ZNF219 ZNF232 ZNF239 ZNF263 ZNF282 ZNF300 ZNF35 ZNF350 ZNF384 ZNF589 ZNF628 ZSCAN10 ZSCAN16 ZSCAN4
Column: EMMM-11-e10835-s004.xls-Genomatrix_TF-GAPDH_TF
Caption: Source Data for Figure 1  Click here for additional data file

Genes (222): AHR AIRE APEH ARNT ASCL1 ATF2 ATF6 ATOH1 BABAM2 BACH2 BARX2 BATF3 BCL6 BHLHA15 BMAL1 BPTF CARF CDX1 CDX2 CEBPA CEBPB CREB1 CREB3 CREB3L2 CRX CSRNP1 CTCF CUX1 DDIT3 DLX3 DMP1 DMRT1 DMRT3 DMRTA1 E2F7 E4F1 ELK1 EN1 EN2 EOMES ESRRA EVX1 FOXD1 FOXI1 FOXN1 FOXP1 FOXP2 GATA1 GATA3 GBX1 GCM1 GFI1 GLI1 GLI3 GLIS2 GRHL2 GSX1 GSX2 GZF1 HAS1 HBP1 HDGF HESX1 HHEX HIC1 HIF1A HMGA1 HMX2 HMX3 HNF1A HNF4A HOMEZ HOXA5 HOXB3 HOXB4 HOXB6 HOXB7 HOXB8 HOXB9 HOXC10 HOXC13 HOXC8 HOXC9 HOXD3 HSF1 HSF2 IRF4 ISL2 JARID2 JDP2 JUN JUNB KLF1 KLF12 KLF13 KLF2 KLF4 LEF1 LHX2 MAZ MECOM MEF2C MEIS1 MGA MNT MSX1 MSX2 MTF1 MYF5 MYF6 MYOD1 MYT1 MYT1L MZF1 NACA NANOG NF1 NFAT5 NFATC1 NME1 NOBOX NPRL3 NR2F6 NR5A2 NRF1 ONECUT1 OSR1 OVOL1 PAX3 PAX4 PAX5 PAX6 PAX7 PAX9 PBX3 PDX1 PEG3 PHOX2A PLAG1 PLAGL1 POU3F2 POU3F3 POU3F4 POU6F1 POU6F2 PPARG PRDM1 PRDM14 PRDM16 PRDM4 PRDM5 PRRX1 PURA RARG RAX RBPJ REST RFX2 RFX3 RFX4 RFX5 RORA RUNX1 RUNX2 SALL2 SCX SIX2 SIX3 SIX4 SMAD3 SMAD4 SOX21 SOX3 SOX4 SOX5 SOX6 SOX9 SP1 SPDEF SPI1 SPZ1 SRF STAT1 STAT3 STAT5B STAT6 TBX15 TBX20 TBX21 TCF12 TCF15 TCF21 TCF3 TGIF2LX TLX1 TP53 TP63 USF1 WT1 XBP1 YBX1 YY1 ZBED1 ZBTB14 ZBTB16 ZBTB3 ZBTB7A ZBTB7B ZEB1 ZFHX3 ZFX ZIC3 ZNF143 ZNF202 ZNF217 ZNF239 ZNF263 ZNF282 ZNF350 ZNF384 ZNF410 ZSCAN4
Column: EMMM-11-e10835-s004.xls-Genomatrix_TF-GPI_TF
Caption: Source Data for Figure 1  Click here for additional data file

Genes (208): AGXT AIRE ALX4 ARID5A ASCL1 ATOH1 BABAM2 BACH2 BCL6 BMAL1 CCDC6 CDX1 CDX2 CEBPB CEBPE CREB1 CRX CSRNP1 CTCF CTCFL CUX1 CUX2 DBP DEAF1 DLX3 DMBX1 DMRT2 E4F1 EBF1 EGR2 ELF2 EN1 ERG ESRRA ESRRG ETS1 ETV1 ETV4 FOXA2 FOXD3 FOXF2 FOXH1 FOXN1 FOXO1 GABPB1 GATA1 GATA3 GATA4 GC GCM1 GLIS1 GRHL2 GRHL3 GSX1 GSX2 HAS1 HBP1 HES1 HIC1 HINFP HLTF HMGA1 HMX3 HNF1A HNF4A HNF4G HOXA3 HOXA9 HOXB4 HOXB8 HOXB9 HOXC8 HOXC9 HOXD13 HSF1 HSF2 IRF3 IRF4 IRF6 IRF9 IRX5 ISL1 JDP2 JUN JUNB KLF1 KLF10 KLF13 KLF4 LEF1 LHX3 LHX5 LMX1B MAFF MAFK MECOM MEIS1 MSX2 MTF1 MYT1 MZF1 NACA NANOG NF1 NFAT5 NFATC1 NFE2L2 NFIL3 NOBOX NR2F6 NR5A2 NR6A1 NRL ONECUT1 ONECUT2 OVOL1 PAX1 PAX2 PAX3 PAX5 PAX6 PAX7 PAX8 PAX9 PBX1 PBX3 PDX1 PEG3 PKNOX2 PLAGL1 PLXNA2 POU2F3 POU3F2 POU3F3 POU3F4 POU6F1 PPARA PPARG PRDM1 PRDM14 PRDM16 PRDM4 PRDM5 PREB PROP1 PROX1 RBPJ REST RFX1 RFX2 RFX3 RFX5 SALL1 SATB1 SCX SF1 SIX3 SMAD3 SOAT1 SOX1 SOX10 SOX21 SOX3 SOX5 SOX7 SOX8 SOX9 SP4 SPI1 SPIB SPZ1 SRF SRY STAT5A STAT6 TBX15 TBX20 TBX6 TCF12 TCF3 TEAD4 TEF THRA THRB TP53 VAX2 XBP1 YBX1 YY1 YY2 ZBED1 ZBTB14 ZBTB16 ZBTB3 ZEB1 ZFX ZIC2 ZKSCAN3 ZNF143 ZNF217 ZNF239 ZNF263 ZNF300 ZNF35 ZNF384 ZNF410 ZNF652 ZSCAN16
Column: EMMM-11-e10835-s004.xls-Genomatrix_TF-HK2_TF
Caption: Source Data for Figure 1  Click here for additional data file

Genes (233): AIRE APEH ARID5A ARID5B ATF2 ATF6 BACH1 BACH2 BARX2 BCL6 BMAL1 CCDC6 CDX2 CEBPA CEBPB CEBPE CRX CSRNP1 CTCF CUX1 CUX2 DBP DDIT3 DLX1 DLX4 DMRT1 DMRT3 DMRTA1 DUX4 E2F2 E2F3 EBF1 EGR2 ELK1 EMX2 EN1 EN2 EOMES ERG ESRRA ESRRG ESX1 ETV1 ETV4 EVX2 FOXA2 FOXD3 FOXH1 FOXI1 FOXN1 FOXQ1 GABPB1 GATA1 GATA3 GATA4 GCM1 GLI3 GRHL1 GRHL2 GSC GSX2 GTF3C1 GZF1 HBP1 HES1 HHEX HIC1 HINFP HLTF HMGA1 HMX3 HNF1A HNF4A HOXA1 HOXA4 HOXA5 HOXB7 HOXB9 HOXC4 HOXC8 HOXC9 HOXD10 HOXD8 HSF1 HSF2 INSM1 IRF3 IRF7 IRF9 ISL2 JUN JUNB KCNIP3 KLF1 KLF12 KLF13 KLF2 KLF3 KLF4 KLF7 LEF1 LHX1 LHX3 LHX6 LHX9 LMX1A LMX1B MAFA MAFF MECOM MIXL1 MSX1 MSX2 MTF1 MYBL1 MYBL2 MYOD1 MYRF MYT1L MZF1 NANOG NF1 NFAT5 NFE2 NFIL3 NME1 NR2C2 NR5A2 NRF1 NRL ONECUT1 ONECUT2 OVOL1 PAX1 PAX2 PAX3 PAX4 PAX5 PAX6 PAX7 PAX8 PAX9 PBX3 PDX1 PEG3 PHOX2A PIAS2 PLAG1 PLAGL1 PLXNA2 POU3F2 POU3F4 POU6F1 POU6F2 PPARG PRDM1 PRDM14 PRDM16 PREB PROP1 PROX1 PURA RARG RAX RBPJ REPIN1 RFX1 RFX2 RFX4 RFX5 RREB1 RUNX3 SALL1 SALL2 SATB1 SHOX2 SIX2 SIX3 SIX4 SOAT1 SOX1 SOX10 SOX12 SOX21 SOX3 SOX4 SOX6 SOX7 SOX9 SP1 SP4 SPI1 SRF SRY STAT5A STAT6 TBX20 TCF15 TCF21 TEAD4 TEF THRB TP53 TP63 VAX1 VAX2 XBP1 YBX1 YY1 YY2 ZBED1 ZBED4 ZBTB14 ZBTB16 ZBTB3 ZBTB7A ZEB1 ZFHX3 ZFP57 ZIC2 ZIC3 ZNF143 ZNF202 ZNF239 ZNF263 ZNF282 ZNF300 ZNF384 ZNF410 ZNF589 ZNF652 ZSCAN10 ZSCAN16
Column: EMMM-11-e10835-s004.xls-Genomatrix_TF-LDHA_TF
Caption: Source Data for Figure 1  Click here for additional data file

Genes (217): AIRE ARNT ATF6 BABAM2 BARHL1 BCL6 BHLHE40 CDX2 CEBPA CEBPE CREB1 CSRNP1 CTCF CUX1 DBP DDIT3 DEAF1 DLX3 DLX4 DMP1 DMRT3 E2F2 E2F3 E2F4 E2F6 E2F7 E4F1 EGR3 ELK1 EN1 EN2 ESRRA ETV1 ETV4 FOXH1 FOXN1 FOXQ1 GABPB1 GATA1 GATA3 GATA4 GBX2 GCM1 GFI1 GFI1B GLI1 GLI3 GLIS1 GLIS2 GMEB2 GSX1 GSX2 GTF3A GTF3C1 HAS1 HBP1 HESX1 HIC1 HIF1A HINFP HLF HLTF HMX1 HMX2 HMX3 HNF1A HNF4A HOMEZ HOXA3 HOXB3 HOXB4 HOXB6 HOXB8 HOXB9 HOXC13 HOXC5 HOXC9 HOXD1 HOXD10 HOXD13 HOXD3 HSF1 HSF2 INSM1 IRF2 IRF7 IRF8 ISL1 ISX JARID2 JUN KLF1 KLF10 KLF15 KLF2 KLF3 KLF4 KLF7 LEF1 LHX2 LHX3 LHX8 MAFA MAFF MECOM MEIS1 MEOX1 MNT MSX2 MYBL2 MYT1 MZF1 NACA NANOG NF1 NFAT5 NFATC1 NFIL3 NME1 NOBOX NR2C2 NR2F6 NR5A2 NRF1 NRL ONECUT1 OSR1 OTX2 OVOL1 PAX2 PAX3 PAX4 PAX6 PAX7 PAX9 PBX1 PBX3 PDX1 PEG3 PLAGL1 POU2F3 POU3F2 POU3F4 POU6F1 PPARA PPARG PRDM1 PRDM14 PRDM4 PREB PROX1 PRRX1 RBPJ REST RFX1 RFX2 RFX4 RFX5 RUNX2 SALL1 SALL2 SCX SF1 SMAD3 SMAD4 SOAT1 SOX1 SOX15 SOX18 SOX21 SOX3 SOX6 SOX7 SOX8 SOX9 SP1 SP4 SPDEF SPI1 SPZ1 SRF STAT1 STAT3 STAT5A STAT5B STAT6 TBX6 TEAD4 TEF TGIF2LX TP53 VAX1 VAX2 WT1 YY2 ZBED4 ZBTB14 ZBTB16 ZBTB3 ZBTB6 ZBTB7A ZEB1 ZFHX3 ZIC2 ZIC3 ZKSCAN3 ZNF217 ZNF232 ZNF239 ZNF282 ZNF35 ZNF354C ZNF410 ZNF589 ZNF628 ZNF652 ZSCAN10
Column: EMMM-11-e10835-s004.xls-Genomatrix_TF-PGK1_TF
Caption: Source Data for Figure 1  Click here for additional data file

Genes (211): AIRE APEH ARID5A ASCL2 ATF6 BARHL1 BARX2 BCL6 BHLHA15 BHLHE40 BPTF CARF CCDC6 CDX1 CDX2 CEBPA CEBPG CRX CTCF CUX1 DBP DDIT3 DEAF1 DLX3 DMP1 DMRT1 DMRT3 E2F4 E2F6 EBF1 ELF3 EN1 EOMES ERG ESRRA ESRRG ETS2 ETV3 EVX1 EVX2 FOXA2 FOXF2 FOXH1 FOXI1 FOXL1 FOXO1 FOXP1 FOXP2 GATA1 GATA3 GCM1 GFI1 GFI1B GRHL1 GSX1 GSX2 GZF1 HBP1 HES1 HESX1 HHEX HIC1 HIF1A HINFP HLTF HMGA1 HMX3 HNF1A HOMEZ HOXA2 HOXA3 HOXA6 HOXA9 HOXB3 HOXB4 HOXB9 HOXC12 HOXC4 HOXC5 HOXC9 HOXD10 HSF1 HSF2 IKZF5 IRF2 IRF3 IRF4 IRX5 ISL1 ISL2 JARID2 JDP2 JUN JUNB KLF1 KLF4 KLF7 LBX2 LEF1 LMX1A MAFB MAFF MAX MAZ MECOM MEIS1 MYBL2 MYOD1 MYRF MYT1 MYT1L NACA NANOG NF1 NFAT5 NFATC1 NFE2 NFIL3 NME1 NPRL3 NRF1 ONECUT1 OTX1 OVOL1 PAX2 PAX3 PAX5 PAX6 PAX7 PAX8 PAX9 PDX1 PLAG1 POU3F2 POU3F3 POU3F4 POU6F1 POU6F2 PPARA PPARG PRDM1 PRDM4 PURA RAX RBPJ REPIN1 RFX4 RFX5 RREB1 SALL1 SHOX2 SIX1 SIX2 SIX3 SMAD3 SOAT1 SOX1 SOX10 SOX11 SOX15 SOX17 SOX18 SOX21 SOX3 SOX5 SOX6 SOX7 SOX8 SOX9 SP2 SPDEF SPI1 SPZ1 SRF SRY STAT1 STAT3 TBX15 TBX20 TBX21 TCF15 TCF21 TCF7L1 THRA THRB TLX1 TLX2 TP53 TP63 USF1 VAX1 VAX2 XBP1 YBX1 YY1 YY2 ZBED1 ZBTB14 ZBTB3 ZBTB7A ZEB1 ZFHX3 ZFP57 ZFX ZIC3 ZNF217 ZNF232 ZNF239 ZNF263 ZNF384 ZSCAN16
Column: EMMM-11-e10835-s004.xls-Genomatrix_TF-PKM_TF
Caption: Source Data for Figure 1  Click here for additional data file

Genes (447): AGXT AHR AIRE ALX4 APEH ARID5A ARID5B ARNT ASCL1 ASCL2 ATF2 ATF6 ATOH1 BABAM2 BACH1 BACH2 BARHL1 BARX1 BARX2 BATF3 BCL6 BHLHA15 BHLHE40 BMAL1 BNC1 BPTF CARF CCDC6 CDX1 CDX2 CEBPA CEBPB CEBPE CEBPG CREB1 CREB3 CREB3L2 CRX CSRNP1 CTCF CTCFL CUX1 CUX2 DBP DDIT3 DEAF1 DLX1 DLX2 DLX3 DLX4 DMBX1 DMP1 DMRT1 DMRT2 DMRT3 DMRTA1 DUX4 E2F1 E2F2 E2F3 E2F4 E2F6 E2F7 E4F1 EBF1 EGR1 EGR2 EGR3 EGR4 ELF1 ELF2 ELF3 ELF5 ELK1 EMX2 EN1 EN2 EOMES ERG ESR2 ESRRA ESRRG ESX1 ETS1 ETS2 ETV1 ETV3 ETV4 EVX1 EVX2 FOSL1 FOXA1 FOXA2 FOXD1 FOXD3 FOXF2 FOXH1 FOXI1 FOXL1 FOXN1 FOXO1 FOXP1 FOXP2 FOXQ1 GABPA GABPB1 GATA1 GATA2 GATA3 GATA4 GATA5 GBX1 GBX2 GC GCM1 GFI1 GFI1B GLI1 GLI3 GLIS1 GLIS2 GLIS3 GMEB2 GRHL1 GRHL2 GRHL3 GSC GSX1 GSX2 GTF3A GTF3C1 GZF1 HAS1 HBP1 HDGF HELT HES1 HESX1 HHEX HIC1 HIF1A HINFP HIVEP1 HLF HLTF HMGA1 HMX1 HMX2 HMX3 HNF1A HNF1B HNF4A HNF4G HOMEZ HOXA1 HOXA10 HOXA13 HOXA2 HOXA3 HOXA4 HOXA5 HOXA6 HOXA9 HOXB3 HOXB4 HOXB6 HOXB7 HOXB8 HOXB9 HOXC10 HOXC12 HOXC13 HOXC4 HOXC5 HOXC6 HOXC8 HOXC9 HOXD1 HOXD10 HOXD13 HOXD3 HOXD8 HSF1 HSF2 IKZF1 IKZF5 INSM1 IRF1 IRF2 IRF3 IRF4 IRF6 IRF7 IRF8 IRF9 IRX5 ISL1 ISL2 ISX JARID2 JDP2 JUN JUNB KCNIP3 KLF1 KLF10 KLF12 KLF13 KLF15 KLF2 KLF3 KLF4 KLF6 KLF7 LBX2 LEF1 LHX1 LHX2 LHX3 LHX4 LHX5 LHX6 LHX8 LHX9 LMX1A LMX1B LRRFIP1 MAFA MAFB MAFF MAFK MAX MAZ MECOM MEF2C MEIS1 MEOX1 MGA MIXL1 MNT MNX1 MSX1 MSX2 MTF1 MYBL1 MYBL2 MYCN MYF5 MYF6 MYOD1 MYRF MYT1 MYT1L MZF1 NACA NANOG NEUROD1 NF1 NFAT5 NFATC1 NFE2 NFE2L1 NFE2L2 NFIL3 NME1 NOBOX NPRL3 NR2C2 NR2F6 NR5A2 NR6A1 NRF1 NRL ONECUT1 ONECUT2 OSR1 OTP OTX1 OTX2 OVOL1 PATZ1 PAX1 PAX2 PAX3 PAX4 PAX5 PAX6 PAX7 PAX8 PAX9 PBX1 PBX3 PDX1 PEG3 PHOX2A PHOX2B PIAS2 PITX2 PKNOX2 PLAG1 PLAGL1 PLXNA2 POU2F3 POU3F2 POU3F3 POU3F4 POU6F1 POU6F2 PPARA PPARG PRDM1 PRDM14 PRDM16 PRDM4 PRDM5 PREB PROP1 PROX1 PRRX1 PURA RARA RARG RAX RBPJ REPIN1 REST RFX1 RFX2 RFX3 RFX4 RFX5 RFX7 RORA RREB1 RUNX1 RUNX2 RUNX3 SALL1 SALL2 SATB1 SCRT2 SCX SF1 SHOX2 SIX1 SIX2 SIX3 SIX4 SIX6 SMAD3 SMAD4 SOAT1 SOX1 SOX10 SOX11 SOX12 SOX15 SOX17 SOX18 SOX2 SOX21 SOX3 SOX30 SOX4 SOX5 SOX6 SOX7 SOX8 SOX9 SP1 SP2 SP4 SPDEF SPI1 SPIB SPZ1 SRF SRY STAT1 STAT3 STAT5A STAT5B STAT6 TBX15 TBX20 TBX21 TBX6 TCF12 TCF15 TCF21 TCF3 TCF7L1 TEAD4 TEF TGIF2LX THAP1 THRA THRB TLX1 TLX2 TP53 TP63 TWIST1 USF1 VAX1 VAX2 VSX1 WT1 XBP1 YBX1 YY1 YY2 ZBED1 ZBED4 ZBTB14 ZBTB16 ZBTB3 ZBTB6 ZBTB7A ZBTB7B ZEB1 ZFHX3 ZFP57 ZFX ZIC2 ZIC3 ZKSCAN3 ZNF143 ZNF202 ZNF217 ZNF219 ZNF232 ZNF239 ZNF263 ZNF282 ZNF300 ZNF35 ZNF350 ZNF354C ZNF384 ZNF410 ZNF589 ZNF628 ZNF652 ZSCAN10 ZSCAN16 ZSCAN4
Column: EMMM-11-e10835-s004.xls-Genomatrix_TF-Genomatrix_total_TF; EMMM-11-e10835-s004.xls-TF_overlap-Genomatrix_total_TF
Caption: Source Data for Figure 1  Click here for additional data file

Genes (282): ABL1 ALX1 ALX3 ARNT ASCL1 ATF1 ATF2 BACH1 BATF2 BCL11A BMAL1 BTF3 CBFA2T2 CBFB CCDC169 CEBPZ CNOT3 CREB1 CREB3L4 CREB5 CREBL2 CSRNP3 CTCF CUX1 DBP DLX4 DLX5 DLX6 DMRT3 E2F1 E2F2 E2F3 E2F5 E2F6 E2F7 E2F8 EBF1 EBF2 ELF2 ELF4 ELK1 ELL ELOA2 ELP4 EN1 ERCC2 ERF ERG ESRRA ESRRB ETV1 ETV2 ETV3 ETV4 FEV FOXC1 FOXC2 FOXD3 FOXJ3 FOXM1 FOXN2 FOXO3 FOXP1 GABPB1 GABPB2 GATA2 GCM2 GLI2 GLIS1 GLIS2 GMEB1 GMEB2 GRHL1 GTF2B GTF2E2 GTF2F1 GTF3C1 GTF3C2 GTF3C3 GTF3C4 GTF3C6 HBP1 HDGF HES2 HES4 HES6 HESX1 HIC1 HIF1A HIF3A HIVEP2 HIVEP3 HLF HMGA1 HMX1 HMX2 HOXA4 HOXA5 HOXA7 HOXB4 HOXB8 HOXC4 HOXC6 HOXC9 HOXD1 HOXD10 HOXD11 HOXD13 HOXD4 HOXD8 HOXD9 HSF1 IKZF2 IKZF5 ILF2 ILF3 IRX3 IRX5 ISX JUN JUND KCNIP1 KCNIP4 KLF11 KLF12 KLF15 KLF16 KLF5 KLF6 KLF7 KLF9 LHX9 LRRFIP1 LYL1 MAFF MAX MAZ MECOM MEIS2 MEIS3 MESP1 MESP2 MGA MNT MSX1 MTERF1 MTERF2 MTF1 MXI1 MYB MYBL1 MYBL2 MYCL MYCN MYT1 MYT1L MZF1 NEUROD1 NEUROD2 NFAT5 NFATC3 NFATC4 NFE2L3 NFIB NFIC NFIL3 NFIX NFKB1 NFYA NHLH2 NKX3-1 NME1 NONO NR2C1 NR2F1 NR3C1 NUFIP1 OLIG2 OTX1 OVOL1 PAX5 PAX8 PBX1 PEG3 PINX1 PITX1 PLAGL1 PLAGL2 POU3F3 POU4F1 POU4F2 POU6F1 POU6F2 PREB PRRX1 PRRX2 PURA RARA RELA RFX1 RFX2 RFX3 RORA RORB RUNX1 RUNX1T1 RXRA SALL1 SATB1 SATB2 SCRT1 SIM2 SIX2 SIX3 SIX4 SLC2A4RG SMAD1 SMAD2 SMAD3 SMAD5 SMAD9 SNAPC1 SNAPC2 SNAPC3 SNAPC4 SOX10 SOX11 SOX12 SOX4 SOX6 SOX7 SOX9 SP4 SRF ST18 TAF1 TAF2 TAF6 TBX1 TBX2 TCEAL4 TCF3 TCF7L2 TEAD1 TEAD3 TEAD4 TFAP2A TFAP2B TFEB TGIF2 THAP1 THRA TP53 TP73 TRPS1 TTF1 TTF2 TWIST1 UBP1 UBTF USF2 VAX2 WT1 YY1 ZBTB16 ZBTB3 ZBTB6 ZBTB7A ZEB2 ZIC2 ZNF217 ZNF219 ZNF239 ZNF282 ZNF35 ZNF384 ZNF395 ZNF628 ZNF711 ZNF76 ZNF83 ZSCAN21
Column: EMMM-11-e10835-s004.xls-GSE16476_TF-Death_TF
Caption: Source Data for Figure 1  Click here for additional data file

Paper: PMC6895612 (part 1 of 2)
